Paper: PMC5542237
Source: Rummagene, which extracts columns of genes from supplementary tables. Genes are given as human symbols even where the study used another organism, and not in the table's order.

Column: oncotarget-08-45918.nxml--Cancer_type
Caption: As shown on Figure **1**  Characteristics of studies included in this meta-analysisGliomaHCCGCNSCLCCCESCCNPCOCPC
Genes (5): BGLAP, GC, HYCC1, NPC1, PC
